Paper: PMC3212904
Source: Rummagene, which extracts columns of genes from supplementary tables. Genes are given as human symbols even where the study used another organism, and not in the table's order.

Column: 1471-2350-12-63.nxml--Gene
Caption: The risk allele distribution for CD cases and unaffected controls is shown in Table **1**  Univariate Analysis of Susceptibility Loci with Crohn's Disease StatusNOD2IL23RIRGMPTGER4ATG16L1NKX2-3IL12BPTPN2TNFSF15STAT3
Genes (10): IL12B, PTGER4, NKX2-3, STAT3, IRGM, IL23R, TNFSF15, NOD2, ATG16L1, PTPN2
